Paper: PMC8617294
Gene lists read by software from the paper's tables and supplementary files (Rummagene). Names were converted to human gene symbols, whatever the organism studied; row order is not kept.

Column: 42003_2021_2842_MOESM6_ESM.xlsx-Fig_4b-hgnc_symbol
Caption: that support the findings of this study have been deposited in MassIVE with the MSV0000856**3**  Supplementary Data 3
Genes (123): ABI2, ACTN1, AKT1, ANXA1, APAF1, APP, ARF6, ARHGAP35, ARHGEF1, ARHGEF6, ARPC5, CAB39, CAPN2, CD14, CDK2, CLTC, CRKL, CSTF3, CTNNA1, DDB1, DDIT4, DIAPH3, DOCK1, DUT, EDF1, EEA1, EIF2AK2, EIF2S1, EZR, FHL2, FLNA, FLNB, GIPC1, GIT1, GNB2, GPX4, GRB10, GTF2B, GTF2F1, GYS1, HSP90B1, HSPA1A, HSPA1B, HSPA2, ICAM1, IGF2R, IKBKB, IRS1, LAMA5, LAMB1, LAMB2, LAMTOR3, MAP3K6, MAPK1, MPG, MSN, MYH10, MYH9, NCBP2, NDRG1, NF1, NFKB1, NFKB2, NUCLEOLIN, NUP153, PAK2, PIK3C2A, PIK3C2B, PIK3R1, PIK3R2, PIP4K2A, PIP4K2B, PJA1, PLA2G4A, PNP, POLD1, POLR2A, POLR2D, PPM1B, PPP2R1A, PPP2R1B, PPP2R2A, PPP2R2D, PPP2R5D, PPP3CA, PPP3R1, PRKAA1, PRKACA, PRKACB, PTK2, PTPN11, PTPN6, PXN, RAC1, RAC2, RAPGEF1, RASA2, RELA, RELB, RFC2, RIPK1, RNMT, ROCK1, RRM2B, SDCBP, SFN, SMAD3, SMAD4, SMURF2, SOS1, SPTBN1, SQSTM1, STAT3, STK11, SYK, TAOK1, TAOK2, TARBP2, TFDP1, TGFB2, TP53, TSG101, YWHAE
